Gene lists read by software from the paper's tables and supplementary files (Rummagene). Names were converted to human gene symbols, whatever the organism studied; row order is not kept.

Genes (6): DIO2, DIO3, MT-ND1, MT-ND2, MT-ND3, MT-ND4
Column: srep45034.nxml--Sample_ID
Caption: These data indicate that SE recovery was similar in the short and prolonged samples (**Table 2**)  Effect of length of storage and illicit drug use on semen exosome protein concentrationD1D2D3ND1ND2ND3ND4P

Paper: PMC5364471
